Paper: PMC12410249
Gene lists read by software from the paper's tables and supplementary files (Rummagene). Names were converted to human gene symbols, whatever the organism studied; row order is not kept.

Column: iovs-66-12-2_s001.pdf-2-Gene
Genes (8): CXCL1, CXCL2, CCL2, CCL7, IL1RN, IL6, IL1RAPL1, GAPDH
